Gene lists read by software from the paper's tables and supplementary files (Rummagene). Names were converted to human gene symbols, whatever the organism studied; row order is not kept.

Genes (14): CXCL10, CXCL8, EIF2AK2, IL10, IL6, IRF3, IRF7, IRF9, ISG15, OAS1, STAT1, STAT2, TLR3, TLR9
Column: fimmu-15-1329820.nxml-Table_2-Target_Gene; fimmu-15-1329820.nxml-Table_6-Target_Gene; Table_1.docx-0-Gene

Genes (14): CSF2, CXCL10, CXCL8, EIF2AK2, IL6, IRF3, IRF7, IRF9, ISG15, OAS1, STAT1, STAT2, TLR3, TLR9
Column: fimmu-15-1329820.nxml-Table_5-Target_Gene

Paper: PMC10999609
